Paper: PMC11705763
Gene lists read by software from the paper's tables and supplementary files (Rummagene). Names were converted to human gene symbols, whatever the organism studied; row order is not kept.

Column: mmc3.xlsx-TableS2-gene_name
Genes (839): TRIM49D2 ZCCHC13 OR5B21 TPD52L3 GNGT1 USP26 OR9I1 OOSP2 CTCFL ZSCAN5C USP17L3 OR4C13 CNBD1 OR10T2 OR13C4 PSKH2 OR2T27 MAGEA9B OR5D16 SPAG11B ELOA2 OR1J1 TEX13A OR2Y1 SSX4B GPR32 TRIM42 H2BW1 OR4X1 IFNA14 NLRP8 OR4D2 TAAR8 OR5AU1 OR1S2 OR5H1 GOLGA6C OR5M9 OR2M3 OR2T1 DAZ2 OR2W1 OR8H2 KCNU1 TAF1L TRIM60 OR2T29 DCAF8L1 H4C15 TEX13B TRIM75 KIF4B IFNB1 SPANXD OR4Q3 GABRR3 GJA10 SPATA31A7 OR9G1 GOLGA6L22 DDI1 OR6C76 FRG2B FAM236C DAOA FOXD4L5 USP17L11 OR52E6 DEFB113 PPP3R2 OR11H2 RBMY1E OR10H2 OR9G4 GOLGA6D DCAF8L2 OR6C4 USP17L20 FSCB OR2AP1 OR52I2 OR12D3 OR11A1 OR2T35 SPATA31D3 CT45A2 CCER1 RNASE9 TCP11X2 C20orf173 TBC1D3I OR2L5 GPX6 LYZL6 CT47A3 SPATA31E1 USP17L2 SSU72L4 TAAR6 OR4D1 OR1A2 OR8B4 OR8D1 DEFB103B TBPL2 OR2M7 VN1R2 ATXN3L OR9Q1 OR14A2 BECN2 GAGE12E TRIM49B SPDYE2B OR11H12 OR2AG1 MS4A13 C7orf33 OR5AC2 TMEM225 ZNF705B OR14C36 OR4A16 OR8B8 OR10D3 SPATA16 ARL14EPL OR13G1 SUN5 OR13F1 FOXR1 PRAMEF27 GOT1L1 KRTAP6-2 C1orf185 TP53TG3B ZC3H11D OR2T2 GRXCR1 XAGE1B PRR20B OR10A5 ZNF716 SPINT4 XAGE1A PATE3 OR6Q1 VCY1B TP53TG3 OR7G2 AMIGO3 TP53TG3F OR4L1 KRTAP23-1 GPR33 OR51A4 OR4F3 IFNA7 POTED OR8H3 OCM2 DSPP PRAMEF17 MAGEA9 DEFB104A RHOXF2B ZNF735 OR4P4 GAGE12B OR5I1 RGPD4 SSX3 OPN1MW2 FBXO47 GAGE12D ZAR1L LEUTX C18orf63 MAGEB1 OR2A2 KRTAP9-1 DDX53 OR2M2 OLIG3 CT47A10 F8A2 USP17L10 H3C15 OR2A12 FRG2 DMRTB1 POTEC PRKACG OR2T6 C9orf57 OR7G1 TEX28 OR4S1 PDHA2 KRTAP22-2 SYCP1 GCM2 OR2B3 ASZ1 SSX2 NOTO OR10G8 TBC1D28 OR4C46 PPIAL4G KRTAP6-3 POM121L2 MAGEA10 CT45A5 OR7A10 REDIC1 KRTAP21-1 SPANXN1 PRSS38 CAGE1 CENPVL2 ADAM30 OR1N1 OR7C2 RIMBP3C DBX1 PASD1 OR13C9 TRIM49D1 OR6Y1 CT45A6 CIMIP7 OR2C3 CT45A9 GAGE12C TXNRD3 OR5L2 OR4N5 ZP4 DEFB106B TP53TG3C PRAMEF15 ZC3H11B OR4C12 TSPY8 CD200R1L SSX2B OR10S1 CDY2B OR2A25 HSFY2 DEFB127 OR1C1 TENT5D SSU72L6 OR10A4 USP29 SPANXC PRR21 OR8A1 FOXR2 USP17L26 TAS2R7 LCE3B OR10K1 HNRNPCL4 TPRX1 CTAGE6 DEFB112 GPHB5 OR11H1 OR8K5 CT47B1 LACTBL1 MS4A5 OR6J1 OR4F6 SMIM21 SPATA31D4 TNP2 KRTAP25-1 ZNF479 GOLGA6L2 OR4K13 TMPRSS12 OR5AP2 DEFB115 USP17L24 OR5B17 OR2T4 OR4A5 ZNF679 DUX4 PRAMEF18 OR5H15 TRIM77 DAZ1 DNAJB8 SULT6B1 RNASE11 KRTAP4-16 TSPY1 OR1M1 GPR31 CGB1 DEFB126 H4C7 OR2M4 OR2J3 KCNA10 OR10G7 TSBP1 H2BW2 OR5D18 IZUMO3 FAM236B CPXCR1 IFNA16 IFNA1 PATE4 DEFB128 GARIN3 IQCF5 TSPY4 OR5M3 SMIM23 MAGEA2 OR7A17 OR7D4 CYLC2 OR4N4 DEFB118 MS4A18 MRGPRX1 OR1J2 MAGEA6 MAGEB5 KRTAP21-3 MBD3L4 SPATA31A3 OTOR UBTFL1 OR2AT4 OR10AG1 MRGPRX4 USP17L8 CDY2A MAGEA1 CABP2 OR9Q2 IFNW1 SPANXA1 OR5M8 CCT8L2 OR5W2 CPHXL PRAMEF19 CT47A12 MAGEB16 CXorf51A NUTM2F MBD3L3 OR14J1 TRIM64C ARL13A OR10A2 BPIFA3 PRR23D2 TMCO5A OR4C5 PRAMEF20 RNASE12 LIMS3 OR5J2 OR1L3 PRDM9 RBMXL3 DAZ4 FAM236D ANKRD60 CCDC83 OR5V1 OR4D9 CDY1B ZNF705D TRIM49 ZNF705A CT45A7 OR4B1 SPATA31D1 TGIF2LY BPY2 MAGEB6 OR5F1 CDY1 OR4M2 IQCJ HTR3D OR2G2 PYDC2 OR10K2 DEFB107A OR4C15 PRAMEF12 CRX USP17L27 NLRP2B IFNA4 KRTAP20-3 DEFB103A OR2S2 OR2AG2 SPAG11A NOX3 EDDM3B PSG9 OR4K5 SSU72L1 OR5C1 CXorf51B SPATA31F1 OR8B2 DMRTC1 PRDM14 OR4F17 OR8H1 ARGFX OR5B3 CT47A5 OR5H2 SPZ1 CT47A9 OR52I1 OR2Z1 SCP2D1 CFC1B OR1G1 PSG6 TSGA13 MBD3L5 USP17L12 CT47A8 OR10Z1 OR2D3 GJE1 RGPD5 GAGE2E USP17L15 DEFB104B CST8 TAS2R30 OR5K3 OR5T1 TSPY3 KRTAP19-8 CT45A3 HSFY1 OR11G2 FKBP6 BPY2B OR4F21 XAGE5 DEFB108B PSG2 GAGE12G NUDT4B TAS2R16 ADAMTS20 TTLL8 RHOXF2 MBD3L2 OR5AS1 PRAMEF9 OR4K17 MGAT4D ZPBP OR6C6 OR13D1 OR11H4 TMEM202 CTAGE1 TRIM64 KRTAP22-1 TAAR5 VCY OR6K6 PRAMEF5 GRAPL OR8J3 DEFB105A MAGEA2B OR2A5 WFDC9 FANCD2OS CTAG1B TAS2R9 SSU72L3 TAS2R41 FAM47A GOLGA8J MAGEA8 OR10G6 MAGED4 SPO11 OR4D6 TRIM49C MAGEC1 TAS2R13 OR4S2 GAGE12F PAGE3 OR3A1 ZNF99 PRAMEF26 LRIT1 OR8G1 OR4N2 HNRNPCL2 OR10R2 KLF18 OR10H4 OPN1LW SSX5 USP17L1 OR13C8 OR6C3 MAGEB6B OR4D10 IFNA5 KRTAP27-1 H1-8 TAAR2 OR2B2 VN1R4 OR10J5 OR6C75 PRAMEF25 DUSP21 CT47A6 TBC1D3 SAMD7 DEFB125 INSL4 GJA8 OR13C5 OR4E2 USP17L18 RBMY1F OTUD6A OR6A2 OR5M11 GAGE13 OR11H6 KRTAP13-3 FAM47B ASIC5 FAM47C OR6X1 OR5A2 GAGE1 FAM156B SPACA5 POTEB2 OR8B3 GPX5 ACTRT1 OR1K1 ANHX DEFB107B HHLA1 OR1D5 USP17L19 PRPS1L1 TMEM239 PRR20A TAAR9 OR2T12 OR4K2 ZNF705G NXF2B CENPVL1 OR8K1 DEFB130A MAGEB10 PRAMEF14 RPEL1 OR10J1 RIMBP3B OR4C6 OR6N2 GAGE12H LUZP4 GOLGA6L6 PRR20E TBC1D3G SHCBP1L GOLGA8F PPP4R3C OR6C68 ZNF729 DEFB121 CNGA2 CT47A11 ZIM3 SPATA31A1 TP53TG3E TBC1D3K CLRN2 OTOL1 OR1L1 GOLGA6L1 OR2D2 OR7E24 HIGD2B DEFB114 PRAMEF13 USP17L23 CT47A2 ESX1 POTEB C8orf74 RGSL1 OR1A1 PSG11 OR2T5 OR6P1 OR13C3 CT47A4 GPR21 OR6C70 DEFB106A C2orf78 CT47A1 OR2T34 USP17L22 SPATA31A5 DCANP1 USP17L7 OR5A1 OR2G3 MAGEB18 NPIPB8 PRAMEF7 NANOGNB MAGEB2 OR1L4 DAZ3 TAS2R42 OR51A2 LIN28A OR10H5 CT47A7 SAXO1 PRR20C PRR23D1 WFDC8 PAPOLB OR14K1 MAGEC2 IFNA17 CT45A8 VCX2 OR1L6 CTAG1A OR4K15 CCDC179 RBMY1A1 TOPAZ1 USP17L4 TRIM51 OR10W1 NXF2 PSG8 BMP15 POM121L12 PRDM7 OR5K1 NANOG USP17L30 H2AB2 OR6B1 OR2A4 OR6C65 TRIM64B C16orf78 PRAMEF1 TSPY10 PRR23B OR6C74 TRIM43 OR6C1 C4orf17 DEFB129 OR14A16 RGS21 GARIN6 GSTT4 RGPD6 IL3 SLC36A3 OR4A15 OR8B12 USP17L28 OR5H14 PPIAL4F TRIM43B OR2AK2 DEFB110 OR2M5 C21orf140 OR5B2 SSU72L5 OR4A47 OR5T2 BPY2C USP17L25 FAM90A26 TKTL2 TXNDC8 TERB1 DMRT1 PBOV1 RAD21L1 OR2F2 TBC1D3H OR5T3 OR10G9 PIWIL3 SPANXA2 OR10G2 OR8I2 RBMY1D STPG2 SSX4 CRYGC H3C14 SLC35G4 SPACA5B OR4K1 KRTAP15-1 USP17L5 PRAMEF8 SPANXN5 OR10V1 GOLGA8G SPANXN2 OR1D2 GAGE2A RBMY1J H2AB3 KDM4F OR4C11 DEFB105B OR4K14 PPIAL4A USP17L29 IFNA10 SLCO6A1 OR5M10 TSSK1B TMEM247 OR6F1 MAGEB3 OR7G3 USP17L13 OR13H1 EFCAB3 DCAF4L2 HSFX2 OR4F15 OR10H3 FTHL17 OR4C3 ADAM18 OR10A7 OR5B12 PRAMEF4 KRTAP20-4 CXorf49B OR5K4 GSC2 PRR23A PSMB11 USP17L21 USP17L17 GAGE12J OR1E2 OR6K2 TFDP3 SSU72L2 OR5M1 FAM24A CXorf49 WDR64 OR10C1 PSG3 OR1N2 OR11L1 IFNA8 VRTN OR8J1 TGIF2LX HES3 DRC11L OR2A14 OR5D14 SPATA31A6 TAS2R8 DEFB116 OPN1MW3 OR1I1 RBMY1B OPN1MW C4orf51 SPANXN4 PRR20D LRRC72 OR5AN1 MAGEA3 MAGEB4 SSX7 POTEB3 PRAMEF6 TBC1D3C CYLC1 OR8U1 TRIML1 IL21 OR4D11 NOBOX PRAMEF11 IL31 OR9K2 PRR23C CBLL2 OR2AJ1 KRTAP19-2 HNRNPCL3 OR4M1

Column: mmc4.xlsx-TableS3-Gene
Genes (204): CT45A5 OR5C1 OPN1LW SHCBP1L CCDC83 PRAMEF11 ZAR1L OR7G2 ESX1 SPATA31A1 CRX GPHB5 ANKRD60 KCNU1 IFNW1 OR2A4 INSL4 FOXR1 TAS2R30 MAGEA9B OR2G3 SPANXD C4orf51 DBX1 WDR64 DMRT1 MAGEB18 OR5J2 LACTBL1 RGSL1 RHOXF2 OR11A1 TRIM51 RNASE11 STPG2 ZP4 MAGEB6 FOXR2 OR3A1 PASD1 OR7E24 OR1N1 DDX53 GJA10 GPR31 IL31 CTCFL NOTO MS4A18 MAGEB3 ARL14EPL OR4D6 OR10A5 CT45A3 DCAF4L2 GJA8 GAGE12J OTOL1 TMEM239 LCE3B H2AB3 DCAF8L1 MS4A13 MRGPRX4 XAGE5 ZC3H11D LRIT1 MAGEC2 OR2L5 ASZ1 OR1N2 MAGED4 EDDM3B CCDC179 MAGEB1 KRTAP20-4 OR2C3 GABRR3 ARL13A OR2G2 PSG2 TAAR6 OR9G1 OR6C70 DCAF8L2 DDI1 TRIML1 OR2AK2 IFNB1 OR13D1 ZPBP PPIAL4A OR5M11 CAGE1 C8orf74 RHOXF2B RGPD4 HIGD2B KRTAP19-8 C4orf17 TAS2R13 C9orf57 SUN5 CT47B1 SYCP1 LEUTX WFDC8 ZNF729 LIN28A MAGEA10 FTHL17 SSX5 SLCO6A1 ZNF716 OR8A1 OR5AU1 SPAG11B PRAMEF15 GAGE1 MAGEB4 GAGE2A OTOR CRYGC ADAMTS20 PIWIL3 PRAMEF19 TSBP1 MAGEA3 VRTN TAS2R42 GRAPL H3C14 RGS21 TAS2R41 PRAMEF8 MAGEA9 ZNF679 MAGEB16 PRDM7 GSTT4 MAGEA6 GPR32 IQCJ SAMD7 LUZP4 OR4D10 FKBP6 PSG11 PSKH2 TMEM247 TFDP3 MAGEC1 GOLGA6L2 OR10T2 C7orf33 XAGE1A OR4C6 OR8D1 SPAG11A PSG8 GPX5 PRAMEF7 NOBOX MAGEA8 OR1K1 H2BW1 OR4N2 OLIG3 HES3 PRAMEF4 MAGEA1 CTAGE1 GNGT1 SPANXC PSG3 TRIM43B XAGE1B SAXO1 PPP4R3C ADAM18 DMRTB1 OR10A2 RIMBP3C OR5V1 TRIM43 ZNF735 CYLC1 DUX4 OR5B12 SSX3 SPANXA1 PSG9 DEFB126 ZNF99 NOX3 NLRP8 TRIM49B BECN2 MAGEB2 ZC3H11B IL21 PSMB11 TGIF2LX CNGA2

Column: mmc5.xlsx-HCC-GeneName
Genes (51): PRAMEF8 DDX53 MAGEA6 GJA10 ZNF679 SLCO6A1 MAGEB1 KCNU1 TGIF2LX CTCFL MAGEB6 DCAF4L2 GAGE12J C9orf57 DCAF8L2 GNGT1 GAGE2A KRTAP20-4 ZNF735 RHOXF2 MAGEA8 SSX5 CT47B1 SAXO1 MAGEC2 LUZP4 SSX3 PRAMEF4 CAGE1 MAGEB2 PRAMEF11 PPP4R3C MAGEA10 PRAMEF7 MAGEC1 ZNF99 MAGEA3 MAGEA1 ZNF716 XAGE5 GAGE1 PRAMEF15 RGSL1 MAGEB16 RHOXF2B PRDM7 GSTT4 FTHL17 TFDP3 DCAF8L1 GABRR3

Column: mmc5.xlsx-UCEC-GeneName
Genes (34): MAGEA9B SLCO6A1 DMRT1 ZNF679 WFDC8 MAGEA10 GAGE2A OR1N1 CTCFL OR5C1 BECN2 MAGEC2 OR7E24 MAGEA1 OR5AU1 MAGEA3 DEFB126 INSL4 ARL14EPL SPAG11B EDDM3B MAGEA8 OR1K1 TRIM43 LIN28A FKBP6 OLIG3 CRYGC MAGEA6 TRIM43B H2BW1 GNGT1 MAGEB2 GPHB5

Column: mmc5.xlsx-LSCC-GeneName
Genes (31): PPP4R3C MAGEB1 DMRT1 H2BW1 CAGE1 OR6C70 GNGT1 SPANXC TSBP1 MAGEC1 MAGEA6 DCAF4L2 DEFB126 ZP4 MAGEA10 TGIF2LX MAGEA9 MAGEB2 PASD1 GAGE1 MAGEB6 MAGEC2 FTHL17 CTCFL MAGEA1 ADAMTS20 C4orf51 MAGEA9B NOBOX GAGE2A MAGEA3

Column: mmc5.xlsx-HNSCC-GeneName
Genes (31): MAGEA10 CTCFL MAGEA1 SHCBP1L MAGEA9B DMRT1 TRIML1 MAGEC2 TMEM247 DEFB126 MAGEB6 LCE3B OR6C70 ADAMTS20 C4orf51 MAGEA6 TSBP1 SPANXC GOLGA6L2 SPANXD CAGE1 NOBOX MAGEA3 GNGT1 MAGEC1 MAGEA9 H2BW1 GAGE2A FTHL17 SLCO6A1 MAGEB2

Column: mmc5.xlsx-LUAD-GeneName
Genes (24): MAGEA6 SLCO6A1 DDX53 ASZ1 XAGE1B MAGEB2 PIWIL3 MAGEC1 SSX5 XAGE1A MAGEA9B MAGEA1 NOTO MAGEB1 KCNU1 MAGEA3 MAGEA10 DEFB126 GNGT1 MAGEC2 PSG3 INSL4 GAGE2A MAGEA8

Column: mmc7.xlsx-Q1_Replacement_Percentage-Gene; mmc7.xlsx-ELISPOT_Results-Gene
Genes (10): MAGEC1 MAGEB1 DCAF4L2 MAGEB2 TGIF2LX PPP4R3C MAGEC2 DCAF8L2 FTHL17 MAGEA1

Column: mmc8.pdf-12-Unnamed_1
Genes (5): MAGEB5 MAGEB6 PRAMEF11 PPP4R3C OR5T1

Column: mmc8.pdf-16-ZNF679
Genes (20): MAGEB16 ZP4 PSG8 SHCBP1L GOLGA6L2 DCAF8L2 ESX1 ZC3H11B LUZP4 FTHL17 PRDM7 C4orf51 IFNB1 SPAG11B DBX1 NOTO MAGEB6 FKBP6 TGIF2LX VRTN

Column: mmc8.pdf-18-ZNF99
Genes (12): MAGEB6 DCAF8L1 MAGEA3 MAGEA6 MAGEA10 MAGEB16 GAGE2A CT47B1 SSX3 TFDP3 GAGE12J SSX5
